Paper: PMC5894436
Gene lists read by software from the paper's tables and supplementary files (Rummagene). Names were converted to human gene symbols, whatever the organism studied; row order is not kept.

Column: fmed-05-00087.nxml--Gene_ID
Caption: facilitated the development of protein-based biomarkers for IPF diagnosis (Figures 1 and 2; Table **4**)  Summary of single genes—biomarkers of idiopathic pulmonary fibrosis (IPF) progressionMMP7SPP1COMPCXCL13CCL8
Genes (5): COMP, CCL8, MMP7, CXCL13, SPP1
